Paper: PMC12217762
Gene lists read by software from the paper's tables and supplementary files (Rummagene). Names were converted to human gene symbols, whatever the organism studied; row order is not kept.

Column: 41467_2025_Article_61167.nxml-Table_2-Target_Protein
Genes (11): CHRFAM7A, RBFOX3, BCL11B, TJP1, SOX2, SATB2, DLX5, YAP1, HOPX, DCHS1, EOMES

Column: 41467_2025_Article_61167.nxml-Table_3-Target_protein
Genes (5): CHRFAM7A, CHRNA7, GAPDH, CHRNB1, CHRNB2

Column: 41467_2025_61167_MOESM1_ESM.pdf-2-Target_gene
Genes (10): CACNA1A, GAPDH, CHRNA7, CXCL10, GABRG3, HTR2A, UNC5C, CHRFAM7A, BMP2, TKTL1

Column: 41467_2025_61167_MOESM4_ESM.xlsx-Tab7-_shCHRNA7-GW15_shCHRNA7_vs_shControl
Genes (18): SOX21, INPPL1, PYGL, TMBIM1, S100A16, LAMB2, LIMK1, TIMP1, S1PR1, ATP1A2, TUB, PAQR6, PLAAT3, BOC, HMG20B, CTDSP1, FAM107A, LIPG

Column: 41467_2025_61167_MOESM4_ESM.xlsx-Tab7-_shCHRNA7-GW18_shCHRNA7_vs_shControl
Genes (44): CCL3, PIK3AP1, PLXND1, LST1, TFEC, SPI1, KLF2, NRP2, COXFA4L3, ITGAL, DOT1L, ABI3, OLR1, EBI3, FAM78A, CCRL2, TMEM176B, TNFRSF1B, PKD1, LOC102723996, CIC, SPEG, MMP9, SLC16A3, NES, OLFML3, ZSWIM9, PTPRC, KMT2D, BRPF1, C1QC, SLC6A17, PCSK7, IQCE, SIGLEC14, MS4A7, LILRA2, EPOP, KYNU, TMEM176A, CDKN3, BCL2A1, RDH10, SLCO2B1

Column: 41467_2025_61167_MOESM4_ESM.xlsx-Tab7-_shCHRNA7-GW18_shCHRNA7_vs_shControl_1
Genes (12): TEX26, TMPRSS5, FAM181A, CHRNA7, CIART, S1PR1, LRRC17, TRAF5, TCEA3, PSAT1, GRAMD1C, GPC5

Column: 41467_2025_61167_MOESM4_ESM.xlsx-Tab7-_shCHRNA7-GW21_shCHRNA7_vs_shControl
Genes (14): OLFML2A, RNF128, BMP2, SACK1H, CHIT1, WNT11, CACNA1A, DAPP1, FAM110D, LRRC37A3, MAP4K1, PHLDA2, ARL11, C1QL3

Column: 41467_2025_61167_MOESM4_ESM.xlsx-Tab7-_shCHRNA7-GW21_shCHRNA7_vs_shControl_1
Genes (68): LAMB2, ABTB1, MRC2, GPR155, ZNF19, TGFB3, FRZB, SDCBP2, RLBP1, CHRNA7, ITGB4, CNTNAP1, NMB, DMPK, PI15, WWC3, SDSL, SHROOM3, LRRC17, PRPH, EVA1C, IFI27L1, VWCE, KCNN3, IGFBP5, OLIG2, NLRX1, PLD2, DSG2, APBA3, ZNF500, SLC47A1, KIFC3, STON2, GLIS3, MYO10, GSTM5, SORCS2, PIRT, CDON, C1RL, CRTC2, LTF, HSPB8, LTBP3, DDR2, SKIDA1, WWP2, MGST2, FBLN5, ACSS1, CMKLR2, PHKA1, MPND, NFATC4, CCN2, FAM110C, EPHB4, KIF1C, MMP28, PAQR6, PRSS35, NALCN, CYYR1, CHRFAM7A, MBNL2, DOCK1, EFHD1

Column: 41467_2025_61167_MOESM4_ESM.xlsx-Tab7-_shCHRNA7-GW22_shCHRNA7_vs_shControl
Genes (58): NHSL1, UNC5C, CDC45, NPAS1, RASSF5, BIRC5, ZBTB16, ZWINT, MTCL1, EFNA2, TTC32, TK1, HS3ST5, SLC12A5, CACNA1A, SYN1, IFI27, CDC20, DUSP8, H4C11, TPPP, FBXL16, FAM222A, CHGA, GABRG3, ZNF574, SFSWAP, H4C12, OASL, DHX58, PEX39, MCEE, RABL6, TCOF1, ZFR2, TOP2A, ISG20, DTL, RRM2, SRRM1, PIMREG, PHLDA2, GPATCH4, GABRD, LMO1, DMRTC1, ZNF335, CDCA3, NUMA1, CIRSR, SHANK3, ZFPM2, EPOP, OPA3, CEP131, RAD18, FLRT1, TNK2

Column: 41467_2025_61167_MOESM4_ESM.xlsx-Tab7-_shCHRNA7-GW22_shCHRNA7_vs_shControl_1
Genes (63): AASS, HDDC2, VNN2, PARD6G, PRELID2, TCEA3, FOXO1, POPDC3, STAT5A, CYBRD1, GCH1, SCN1A, DDR2, PAMR1, COL4A5, CLEC18B, KICS2, PLAGL1, SLC16A4, IL13RA1, ABCC4, TIGD2, PROCR, HHAT, SLC26A7, PHYHIP, TMEM260, NLRX1, TMEM26, GSTM5, CD109, PRSS35, MDM4, PDGFRA, CHRNA7, SULF1, SKAP2, FOXO4, LDLRAD3, PTPRK, SLC60A1, THNSL2, HEPH, FSTL5, PSAT1, C2CD2, GPR34, GPR146, KBTBD3, DDIT4L, TMPRSS5, DSC3, S1PR1, EPHX2, DOCK1, ADGRE1, CNTNAP3, ABCA5, MPEG1, CA13, CHRFAM7A, IQGAP1, A2ML1

Column: 41467_2025_61167_MOESM4_ESM.xlsx-Tab8-_shCHRFAM7A-GW15_shCHRFAM7A_vs_shControl
Genes (6): PDGFD, PPP1CA, FAM43A, DUSP23, TSTD1, KLHDC8B

Column: 41467_2025_61167_MOESM4_ESM.xlsx-Tab8-_shCHRFAM7A-GW18_shCHRFAM7A_vs_shControl
Genes (6): NPR3, FCER1G, NCCRP1, OLR1, KYNU, CYTIP

Column: 41467_2025_61167_MOESM4_ESM.xlsx-Tab8-_shCHRFAM7A-GW18_shCHRFAM7A_vs_shControl_1
Genes (18): KLF15, LUM, PLCH1, ERMP1, IL13RA2, CCN2, IL6ST, MDFI, DDR2, PI15, SLC1A5, CD109, LOX, SLC44A3, PMAIP1, PIRT, EGF, PLEKHG1

Column: 41467_2025_61167_MOESM4_ESM.xlsx-Tab8-_shCHRFAM7A-GW21_shCHRFAM7A_vs_shControl
Genes (23): RELT, PRSS35, PRPH, RILPL2, CYBRD1, NPY2R, FOXJ1, SORCS2, LUM, EFHD1, GDPD2, PLSCR4, ZBTB42, TKTL1, EPHX2, PI15, LAT2, ZNF692, DDIT4L, BGN, PDGFRA, COL4A5, NUTM2D

Column: 41467_2025_61167_MOESM4_ESM.xlsx-Tab8-_shCHRFAM7A-GW22_shCHRFAM7A_vs_shControl
Genes (18): FBXL16, STX1A, DMRTC1B, PEX39, PPP1R35, CIRSR, RABEP2, SDS, CBX7, DMRTC1, ARMC7, OLIG1, H4C11, UTP3, NHSL1, SFSWAP, PPFIA2, APCDD1

Column: 41467_2025_61167_MOESM4_ESM.xlsx-Tab8-_shCHRFAM7A-GW22_shCHRFAM7A_vs_shControl_1
Genes (45): RASGEF1A, LAMA1, MAP3K6, CCN2, CD109, POPDC3, SCN1A, P2RX7, MAEL, GSTM5, CNTNAP1, ADGRG6, TMEM26, ULK4, APLF, CYP4F11, PLA2G3, PI15, BGN, CNTNAP3C, FN1, METTL24, SLC38A5, SLC7A2, TKTL1, FRZB, FZD4, AZGP1, KCNIP4, CNTN3, ABCC9, MSX1, PCSK6, IL6ST, COL1A1, GABRA4, SFRP4, EGF, MGST1, BMP1, LILRA1, MEGF11, PCSK1, AK4, COL4A1

Column: 41467_2025_61167_MOESM4_ESM.xlsx-GW15_shFAM7A_vs_shcontr_down-Genes
Genes (5): DUSP23, KLHDC8B, PPP1CA, TSTD1, PDGFD

Column: 41467_2025_61167_MOESM4_ESM.xlsx-GW15_shNA7_vs_shcontr_down-Genes
Genes (7): LIPG, TMBIM1, PYGL, S1PR1, ATP1A2, CTDSP1, TIMP1

Column: 41467_2025_61167_MOESM4_ESM.xlsx-GW18_shFAM7A_vs_shcontr_up-Genes
Genes (5): NCCRP1, NPR3, FCER1G, OLR1, KYNU

Column: 41467_2025_61167_MOESM4_ESM.xlsx-GW18_shNA7_vs_shcontr_down-Genes
Genes (5): CHRNA7, GRAMD1C, PSAT1, S1PR1, TRAF5

Column: 41467_2025_61167_MOESM4_ESM.xlsx-Tab_10_2nd_early_Nicotine_vs_UT-13-Astrocytes; 41467_2025_61167_MOESM4_ESM.xlsx-Tab_10_2nd_early_Nicotine_vs_UT-EN-L5_6; 41467_2025_61167_MOESM4_ESM.xlsx-Tab_10_2nd_early_Nicotine_vs_UT-Pericytes
Genes (95): CELSR2, APC2, GRIN1, SCRIB, AKT1, PKD1, LAMA5, SPEG, TUBB4A, RAB11B, USP9Y, SF3A2, SUN2, SBF1, DDR1, STX1A, ARVCF, NRBP2, GIGYF1, CIC, EPHB6, MAP7D1, ARHGAP18, EXOC7, INTS1, SMARCD3, NLGN4Y, PLXNB2, FBN3, PIP5K1C, SHANK3, FAM117B, RIPOR1, GDI1, ZMIZ2, SLC22A17, INTS11, ACAP3, PLXNA3, NACAD, RUNDC3A, CKB, CELSR3, TTYH3, DCHS1, NSD3, ABCA1, GAA, TRAF7, RALGDS, KCNQ2, BAHCC1, MED16, ADGRL1, PIK3R2, CHRNA4, FLNA, SLC44A2, ACTB, DLG4, RXRA, H1-0, RNF44, SHC2, CRTC1, LENG8, STK25, EEF1A2, CACNA1H, LRP1, CEP170B, NLGN2, B4GALNT4, ABCA2, DPYSL4, TMEM259, MTSS2, MEF2D, WDR6, PLEC, BRSK2, SLC25A6, ADRA2A, PCNX3, FASN, AGRN, CAMKV, ATP13A1, UTY, ARHGAP33, TRO, PLXNB1, COL6A1, L1CAM, NDRG4

Column: 41467_2025_61167_MOESM4_ESM.xlsx-Tab_10_2nd_early_Nicotine_vs_UT-14-Cajal_Retzius_cells; 41467_2025_61167_MOESM4_ESM.xlsx-Tab_10_2nd_early_Nicotine_vs_UT-22-RG; 41467_2025_61167_MOESM4_ESM.xlsx-Tab_10_2nd_early_Nicotine_vs_UT-25-Endothelial-2; 41467_2025_61167_MOESM4_ESM.xlsx-Tab_10_2nd_early_Nicotine_vs_UT-IN
Genes (39): NLGN4Y, KCNQ2, LAMA5, ACAP3, CELSR3, CIC, PLXNA3, FBRSL1, TMEM259, LENG8, ADRA2A, ZMYM3, GPC1, SZT2, PCBP4, SP9, STK25, GDI1, NEURL4, TTYH3, PRRC2A, HMGCS1, H1-0, DACT1, L1CAM, NOL4L, FLNA, MAPK8IP1, UTY, TNK2, ACTR1A, PLXNB2, DLX2, CELSR2, AGRN, USP9Y, ARHGAP23, B4GALNT4, DCHS1

Column: 41467_2025_61167_MOESM4_ESM.xlsx-Tab_10_2nd_early_Nicotine_vs_UT-17-Microglia-1; 41467_2025_61167_MOESM4_ESM.xlsx-Tab_10_2nd_early_Nicotine_vs_UT-23-Microglia-2; 41467_2025_61167_MOESM4_ESM.xlsx-Tab_10_2nd_early_Nicotine_vs_UT-24-Endothelial-1; 41467_2025_61167_MOESM4_ESM.xlsx-Tab_10_2nd_early_Nicotine_vs_UT-EN-L2_3
Genes (16): LAMA5, KIT, CALM1, PDE1A, PCDH17, NUCLEOLIN, RIN2, ABCA1, B4GALNT4, SOX4, NLGN4Y, SOX11, UTY, DDX3Y, PCDH11Y, USP9Y

Column: 41467_2025_61167_MOESM4_ESM.xlsx-Tab_10_2nd_early_Nicotine_vs_UT-8-RG
Genes (7): REV3L, MTSS2, PLXNB2, KIDINS220, FLNA, ZEB2, GRIP1

Column: 41467_2025_61167_MOESM4_ESM.xlsx-Tab_10_2nd_early_Nicotine_vs_UT-9-RG
Genes (38): ABCA2, INTS1, PLXNB2, NDRG4, ZNF148, OBSL1, CIC, ACAP3, CKB, TMEM259, RUNDC3A, HNRNPU, AGRN, NUCLEOLIN, CELSR3, NACAD, FASN, H3C3, PLXNB1, CARMIL3, ADAMTS7, POU3F2, DDR1, ABCA1, ADGRG1, PLXNA3, FLNA, APLP1, LENG8, MED12, B4GALNT1, RAB11B, BCAR1, PNISR, PLEC, L1CAM, TRAF7, HNRNPD

Column: 41467_2025_61167_MOESM4_ESM.xlsx-Tab_10_2nd_early_Nicotine_vs_UT-EN-L4
Genes (23): L1CAM, NBEAL2, CELSR3, HNRNPA2B1, HIVEP2, ACACA, B4GALNT1, PLXNA3, SYNGR1, CIC, FLNA, NRBP2, TTYH3, TMEM259, KIF21B, MT-CYB, ABCA2, KDM6B, PLXNB2, HNRNPU, B4GALNT4, CEP170B, CACNA1H

Column: 41467_2025_61167_MOESM4_ESM.xlsx-2nd_early_shChrfam7a_vs_shCtrl-23-Microglia-2; 41467_2025_61167_MOESM4_ESM.xlsx-2nd_early_shChrfam7a_vs_shCtrl-EN-L2_3
Genes (8): UNC5D, PDE1C, NLGN4Y, KDM5D, CNTN3, PRKG1, UNC13C, USP9Y

Column: 41467_2025_61167_MOESM4_ESM.xlsx-2nd_early_shChrfam7a_vs_shCtrl-25-Endothelial-2; 41467_2025_61167_MOESM4_ESM.xlsx-2nd_early_shChrfam7a_vs_shCtrl-IN
Genes (67): MEF2C, DACH1, CERKL, GRM8, LDB2, UNC5D, PLPPR5, SYT16, PARM1, CLMP, SNTG1, CPNE4, ST18, PAX6, ZIC1, ZMIZ1, FAT3, EPHA6, PRKCB, CNTN5, UTY, UNC5C, USP9Y, CHD7, SLC44A5, GRIA1, SYNDIG1, ROR1, PLXNA4, SAMD5, FSTL4, PPM1H, GRID2, KIAA0319, CADPS2, EPB41L4A, MEIS1, RYR3, SYT7, LRRC7, GREB1L, UNC13C, TMEM150C, GRIA3, DLGAP2, COL6A1, CARMIL1, PCBP3, PDE1C, TMTC1, EBF1, OPCML, NLGN4Y, SV2B, KCNJ6, PRICKLE2, NELL1, PPP2R2C, TLL1, THSD7A, ZNF521, EXPH5, MTMR6, NFIA, PALMD, NXPH1, RELN

Column: 41467_2025_61167_MOESM4_ESM.xlsx-2nd_early_shChrfam7a_vs_shCtrl-4-oRG
Genes (53): MAST4, FBXL7, ZFHX4, KAZN, MAGI2, MSI2, MAP7D1, NKAIN3, FAT3, NLRC5, NAV3, ARL15, CEBPG, DACH1, RFTN1, LSAMP, SHROOM3, UTY, MX1, TNC, SLCO5A1, RTN1, ROBO2, MMD2, TMEM132B, AUTS2, DNM3, STOX2, BMP2K, FUT9, OAS3, PTPRG, DTX3L, HLA-A, IFI44L, CACNB2, EEPD1, TSC22D1, PTPRM, ADGRB3, MAP1A, LIMCH1, GLI3, COBL, GAP43, BICD1, TAFA1, FBN2, SRGAP3, GPC6, CTNND2, MPPED2, PELI2

Column: 41467_2025_61167_MOESM4_ESM.xlsx-2nd_early_shChrfam7a_vs_shCtrl-8-RG
Genes (52): LRRC7, FUT8, CDH4, TAFA1, MYT1L, USP9Y, LAMA5, FLNA, FNBP1L, MX1, CRB2, SATB2, RBMS3, ANK2, IFI44, GREB1L, HLA-C, EIF2AK2, CUX2, CFAP61, UNC5D, ZSWIM6, PODXL, WDR6, DSCAM, UTY, CEP83, NLRC5, RAP1GAP, LRRTM4, IFI6, PARP9, PLSCR1, RFTN1, EGFR, FTH1, GAREM1, DAB1, EBF1, SAMD9L, IFI16, ITPKB, DDR1, NLGN4Y, IFI44L, ARPP21, TTC28, DLGAP2, OAS3, PLXDC2, HLA-B, PARP14

Column: 41467_2025_61167_MOESM4_ESM.xlsx-2nd_early_shChrfam7a_vs_shCtrl-EN-L4
Genes (18): SLC8A1, DCC, PCDH9, SNTG1, USP9Y, EPHA3, NKAIN3, TRAF7, ADAMTS13, NLGN4Y, DISP3, RUNX1T1, UTY, GRIK1, PFKP, PRSS12, LHFPL6, SEMA6D

Column: 41467_2025_61167_MOESM4_ESM.xlsx-2nd_early_shChrfam7a_vs_shCtrl-EN-L5_6
Genes (12): RPS4Y1, ANK3, RAD51B, USP9Y, RUNX1T1, BCL2, UNC5D, UTY, NLGN4Y, DSCAML1, CXXC5, NKAIN2

Column: 41467_2025_61167_MOESM4_ESM.xlsx-2nd_early_shChrna7_vs_shCtrl-13-Astrocytes
Genes (6): ADCYAP1R1, CCND1, HMGA2, LRP1, HIVEP3, SNED1

Column: 41467_2025_61167_MOESM4_ESM.xlsx-2nd_early_shChrna7_vs_shCtrl-16-OPCs; 41467_2025_61167_MOESM4_ESM.xlsx-2nd_early_shChrna7_vs_shCtrl-EN-L5_6
Genes (37): LHFPL6, ARFGEF3, GRIK1, ST6GALNAC3, CROCC, NLGN4Y, SCUBE1, SNTG2, LRGUK, B3GALT1, CCDC88C, THBS1, PDE4B, TMOD1, EPHA6, BCL2, MAGI2, RPS4Y1, USP9Y, LIMCH1, GRM3, HSPA8, KIAA0319, GPR158, UTY, MYRIP, PPP2R2B, EBF1, ANK3, RUNX1T1, RAB12, SMARCD3, NEFM, ATXN1, NKAIN2, KDM5D, NAV2

Column: 41467_2025_61167_MOESM4_ESM.xlsx-2nd_early_shChrna7_vs_shCtrl-23-Microglia-2; 41467_2025_61167_MOESM4_ESM.xlsx-2nd_early_shChrna7_vs_shCtrl-24-Endothelial-1; 41467_2025_61167_MOESM4_ESM.xlsx-2nd_early_shChrna7_vs_shCtrl-EN-L2_3
Genes (11): PRKG1, CRIM1, PDE1A, PDE1C, PRR16, ENC1, NLGN4Y, THBS1, KDM5D, PPP2R2B, USP9Y

Column: 41467_2025_61167_MOESM4_ESM.xlsx-2nd_early_shChrna7_vs_shCtrl-4-oRG
Genes (6): UTY, SEL1L3, PCDH7, FAT3, RTN1, FBN2

Column: 41467_2025_61167_MOESM4_ESM.xlsx-2nd_early_shChrna7_vs_shCtrl-8-RG
Genes (12): DPYD, LRRC7, ARPP21, EPHA6, UBA7, MYT1L, DAB1, ZEB2, LAMA1, DTNB, PLEKHM1, GAREM1

Column: 41467_2025_61167_MOESM4_ESM.xlsx-2nd_early_shChrna7_vs_shCtrl-EN-L4
Genes (22): GRIK1, KDM5D, BCL2, PCDH9, CCBE1, TMOD1, USP9Y, UTY, ANKRD36B, SLC8A1, PTPN4, VIPR2, LHFPL6, DISP3, VCAN, CADM2, DCC, EPHA3, TNR, ZBTB20, STK32B, NLGN4Y

Column: 41467_2025_61167_MOESM4_ESM.xlsx-2nd_early_shChrna7_vs_shCtrl-IN
Genes (447): PTPRT, SERPINI1, ODF2L, ST18, MAML2, C8orf34, DYNC1I1, KITLG, BTBD8, ULK4, NDST1, CNKSR3, ZIC4, LRRTM3, PARM1, GCNT1, ABLIM3, ABHD6, GRM7, IRS2, POU3F2, MAP3K9, LHX2, ZNF135, NSF, PREPL, CAP2, PBX3, NOS1AP, ZNF718, FSTL4, MAPK4, DCHS1, FBXO36, MAML3, SUCLA2, ST3GAL1, MYO5B, FAT3, INTU, CYB5B, MOK, SDCBP, WIPF3, LEMD1, SARM1, LIN7A, DACT1, POU3F3, PPP2R2C, AGL, OPCML, RIMBP2, LCLAT1, CNTN1, LRRC7, VWCE, MPPED1, GPD1L, SLC6A11, MARK1, SSTR2, NCKAP5, ARHGAP20, NWD2, CNTN5, RBFOX1, EFCAB6, SLC23A2, USP9Y, KCND2, UNC13C, XYLT1, FABP7, TBC1D30, SEC16A, ITGB8, LRRC8B, BCAP29, RCAN1, SGSM2, RORA, GREB1, HMGCR, PTP4A2, SCG3, CECR2, CEP126, UBAP1, EGFR, IQCJ-SCHIP1, ANO5, SYBU, ANK3, NSG1, SYT4, FAM124A, TIPRL, ZIC2, LMTK3, CHCHD6, ZNF697, STK17A, DPY19L2, EIF4EBP1, HSPA8, NRP1, HERC3, ZMIZ1, KLHL22, SV2B, SHISA9, PLCH1, NCS1, FKTN, GAREM1, CCND2, SYNDIG1, VLDLR, TRPC4, PCCA, LDB2, PSMG2, PLPPR4, FYN, ACTR3B, PRKAR2B, ANKRD30BL, GALNT10, FASN, RAD18, SORCS3, GPSM1, ARHGAP18, SNTG2, UNC5C, TDRD7, SLA, NREP, EML1, ROR1, KCNK2, DNAH10, DMD, DOCK10, CDH4, ELL2, MTMR6, EBF4, ARL13B, DLGAP2, KIAA0319, CACNA2D1, PALS2, SCUBE1, SMARCD3, FRMD4B, FAT2, SVIL, POLR1B, KLF6, LZTS1, KCNJ6, SERPINE2, GPC5, WWC1, SEMA6A, CDH11, CHRM2, CCDC3, POLR3A, PRR16, ELAPOR1, DST, FAM135B, PTPRZ1, BMAL1, ABR, GLRA2, ELOVL2, MCMBP, GLCE, UNC5D, SNX7, DCDC1, HSPH1, ZC3H12B, VWA8, GRID2, GRM3, EPHA6, SLC8A3, CPNE4, CALD1, ST6GALNAC5, EBF1, LGALS8, D2HGDH, CLMP, PDE1A, EPHA4, SLCO3A1, ST8SIA1, CDH10, SNTG1, CELSR2, DPF3, KCNQ5, GPC6, L3MBTL3, WDR86, NVL, EXPH5, PPM1H, TMOD1, NEDD9, EDC3, FLRT1, ZNF346, BCL11B, NEUROD1, CSAD, ACTN2, ICA1L, CAMKV, SRC, PITRM1, REEP1, PRPF39, MED23, KCTD16, CCZ1B, CDC14B, KCNN3, MEIS1, PALMD, NTN1, SPDYA, THBS1, TMTC1, TMTC2, ACER3, TRHDE, PSD, SLC22A23, PRKG2, NRCAM, RRM2B, THSD7A, ITPR2, CERKL, RIMS1, GAB1, GALNT9, CSMD2, NBPF12, NELL1, TMEFF2, FOXG1, PDE1C, SORL1, LHFPL6, DAB1, CACNA2D3, KDM5C, NLGN4Y, ENC1, PCDH15, NHSL2, KCNK1, RBFOX3, CEP112, PDPR, HECW2, CAMK2D, TMEM132A, NOL10, SRGAP2C, IGSF3, EVI5, CNTN3, CROCC, PRICKLE1, ZNF385B, TRPC5, ZNF770, ZEB1, PAM, EMX1, HS6ST3, SEMA3C, BMAL2, NEUROD2, SDAD1, LRGUK, RAB11B, ZMAT3, TLE3, TAFA5, GALK2, L3MBTL4, SH2D4B, GABRB1, GRIA3, TM7SF3, CDC42EP3, GRIK2, CACNB2, RYR3, NFIA, PDLIM3, TMEM135, BCL6, PTPRE, GAD1, GAS7, SH3GL2, ITPR1, GREB1L, DPYD, PTPRJ, FLRT2, GRM8, ADRA2A, ZNF81, TSPAN13, SOX6, RNF182, SRSF7, PELI2, PCBP3, PRKCE, PLXNA4, NPAS2, NIPA2, MUC19, PLXDC2, TSPAN2, DCC, CSRP2, CELF2, EGLN1, GFM1, PRSS12, TLL1, MDM4, MCUR1, PLXNC1, GRM4, CADPS2, DOK5, NEO1, GPR85, CDH12, CADM1, NUDT21, NAV2, PAX6, SHB, SLC44A5, GOSR2, PLEKHG1, TMEM150C, AHCTF1, GRIK1, SYT5, UTY, HS3ST1, OSBPL3, TBR1, MASP1, SMARCA2, SLC35A3, TENM4, ZNF521, PLCB4, RASSF2, ZHX3, SLC35F3, CCBE1, OSBPL6, SEZ6L, ZNF496, WNT5B, SLC2A13, LIMCH1, ADD3, SLC16A7, LEMD3, GALNT13, TSPAN11, ELMOD1, AP2M1, CARMIL1, RORB, ZIC1, MSH3, SNPH, PRDM16, HADH, MAP3K5, RETREG1, SEMA3A, EIF4EBP2, DGKG, CHSY3, CXADR, DPY19L1, MN1, ARPP21, MEF2C, SCN2A, TNR, EPB41L4A, MARCKSL1, SATB2, ST3GAL6, PRICKLE2, RAB12, PID1, TAFA1, NRG1, IQCE, NEUROD6, PLPPR5, SEZ6, SYMPK, TUBB4A, SLC13A3, TTC1, SLC4A10, TMEM163, PPP2R2B, KCTD13, DENND1B, BCL11A, GRIA1, DACH1, SYT16, PRKCB, CHD7, EMID1, CPLX2, EBF3, CYRIA, ARHGAP32, RELN

Column: 41467_2025_61167_MOESM4_ESM.xlsx-2nd_late_Nicotine_vs_UT-13-Astrocytes; 41467_2025_61167_MOESM4_ESM.xlsx-2nd_late_Nicotine_vs_UT-19-Cortico-subcortical_EN-L5_6; 41467_2025_61167_MOESM4_ESM.xlsx-2nd_late_Nicotine_vs_UT-EN-L5_6; 41467_2025_61167_MOESM4_ESM.xlsx-2nd_late_Nicotine_vs_UT-Pericytes
Genes (11): MAN2A2, MAP7D1, APC2, UBA1, SBF1, IGF2, H1-10, DBN1, SPTBN2, LDB1, PDZD4

Column: 41467_2025_61167_MOESM4_ESM.xlsx-2nd_late_Nicotine_vs_UT-14-Cajal_Retzius_cells; 41467_2025_61167_MOESM4_ESM.xlsx-2nd_late_Nicotine_vs_UT-22-RG; 41467_2025_61167_MOESM4_ESM.xlsx-2nd_late_Nicotine_vs_UT-25-Endothelial-2; 41467_2025_61167_MOESM4_ESM.xlsx-2nd_late_Nicotine_vs_UT-IN
Genes (14): UBA1, MAP7D1, MYH9, UTY, LENG8, PSAP, HDAC5, PRRC2A, BAHCC1, SMC1A, DBN1, PDZD4, H1-10, NLGN4Y

Column: 41467_2025_61167_MOESM4_ESM.xlsx-2nd_late_Nicotine_vs_UT-9-RG
Genes (5): PRR12, EHMT2, H1-10, H4C4, LENG8

Column: 41467_2025_61167_MOESM4_ESM.xlsx-2nd_late_shChrfam7a_vs_shCtrl-13-Astrocytes
Genes (53): MAML2, SORBS1, RORA, TNC, DST, ATRX, MT-ND5, PTN, DACH1, EHBP1, MT-CO1, AUTS2, DCLK2, PARD3, NPAS3, GRIA1, TTC28, MAP1A, CDK14, HNRNPK, LSAMP, GREB1L, FASN, MSRA, DTNA, NRCAM, PHF21A, AGAP1, NTRK2, GPM6A, MAP1B, LPP, NFIA, GRIN2B, CTNND2, MAPK10, KAZN, TCF12, NAV2, RERE, ZBTB20, DCLK1, CDH4, MACF1, ACTB, BAZ2B, NFIB, QKI, NCKAP5, MSI2, SLC1A3, PAX3, RFX3

Column: 41467_2025_61167_MOESM4_ESM.xlsx-2nd_late_shChrfam7a_vs_shCtrl-14-Cajal_Retzius_cells
Genes (18): PTPRD, SH3GL2, TCF4, SORBS2, ZFPM2, MSRA, XKR4, ADARB2, DPP6, NRXN3, NRXN1, UNC5C, AUTS2, FRMD4A, MYT1L, CSMD1, NFIB, ANKS1B

Column: 41467_2025_61167_MOESM4_ESM.xlsx-2nd_late_shChrfam7a_vs_shCtrl-24-Endothelial-1; 41467_2025_61167_MOESM4_ESM.xlsx-2nd_late_shChrfam7a_vs_shCtrl-EN-L2_3
Genes (6): TAFA2, NLGN4Y, USP9Y, THBS1, LRP1, UTY

Column: 41467_2025_61167_MOESM4_ESM.xlsx-2nd_late_shChrfam7a_vs_shCtrl-4-oRG
Genes (31): GLI3, MSI2, MAP1B, PTN, ZBTB20, KAZN, TNC, CACNB2, ZFHX4, FBRSL1, CTNND2, PTPRG, QKI, BICD1, LSAMP, MAST4, MTSS1, ZEB1, TMEM132B, MACF1, PTPRZ1, GRIA2, FBXL7, NPAS3, NCAN, SOX6, NFIA, CELF2, SLC1A3, NLGN1, ADGRB3

Column: 41467_2025_61167_MOESM4_ESM.xlsx-2nd_late_shChrfam7a_vs_shCtrl-IN
Genes (29): PRRC2A, RERE, NRXN1, RNF44, LENG8, ZMIZ1, GRIP1, FN1, ACTG1, FLNA, NAV3, UBA1, CCSER1, DLGAP1, CTNNA2, DCHS1, BAIAP2, TCF4, TCF12, MAPK8IP3, ERBB4, PTPRD, CELF3, ACTB, AUTS2, PLXNA3, LRP1, IGF2, KIF21B

Column: 41467_2025_61167_MOESM4_ESM.xlsx-2nd_late_shChrfam7a_vs_shCtrl-Pericytes
Genes (30): CCSER1, GRIA2, STXBP5L, AUTS2, JMJD1C, CTNND2, ANK3, MSRA, LINGO2, PTPRD, PCDH9, NFIB, MAP2, ZNF536, CTNNA2, SEMA6D, MAP1B, NRXN1, DACH1, NLGN1, CELF4, MAML3, ERBB4, TCF4, LRP1B, UNC5C, ADGRL3, CACNA2D1, PTPRM, FN1

Column: 41467_2025_61167_MOESM4_ESM.xlsx-2nd_late_shChrna7_vs_shCtrl-16-OPCs; 41467_2025_61167_MOESM4_ESM.xlsx-2nd_late_shChrna7_vs_shCtrl-EN-L5_6
Genes (11): EPHA6, CNOT4, HSP90B1, PRPF40A, NLGN4Y, PTPN4, TRIO, BCL2, USP9Y, HSP90AB1, RAB12

Column: 41467_2025_61167_MOESM4_ESM.xlsx-2nd_late_shChrna7_vs_shCtrl-25-Endothelial-2; 41467_2025_61167_MOESM4_ESM.xlsx-2nd_late_shChrna7_vs_shCtrl-IN
Genes (7): PLPPR5, IQCJ-SCHIP1, MYO5B, PLPPR4, GRIA3, DLGAP2, TAFA1

Column: 41467_2025_61167_MOESM4_ESM.xlsx-2nd_late_shChrna7_vs_shCtrl-EN-L4
Genes (10): DCC, CADM2, GRIK1, DISP3, NEFM, MN1, USP9Y, STK32B, NLGN4Y, PTPN4

Column: 41467_2025_61167_MOESM4_ESM.xlsx-low_Concentration_Nicotine-Cluster_0_EN_Layer_4
Genes (88): ATN1, OBSCN, STXBP1, SMTN, CIC, LRP1, PLEC, RNF44, SHANK3, LENG8, BAHCC1, RNF123, FLNA, SYNGAP1, SCUBE1, MAPK8IP3, MYO18A, KIF1A, FBRSL1, DCTN1, SPTBN2, ABCA2, CELSR3, SPTBN4, GPC1, CACNA1H, HIP1R, SZT2, SGSM2, PHLDB1, VAV2, PRKCZ, GPM6A, EHMT1, HCFC1, PLXNA3, SBF1, KDM4B, GPSM1, MINK1, PLXNB2, CAMTA2, ST3GAL1, NUMA1, GAS6, DISP3, CADM2, TP53I11, L1CAM, PKNOX2, LAMA5, SHC2, B4GALNT4, LZTS1, DCHS1, KCNQ2, RALGDS, GSE1, PTPRS, ZMIZ1, OSBPL5, MROH1, EMID1, PRRC2B, MED16, MICAL1, NAGK, TUBB4A, APC2, TSPAN18, MAPK8IP2, B3GAT1, SMARCD3, PKD1, PTPN23, PLXNB1, DOT1L, B4GALNT1, TAFA5, SLC22A23, MCF2L, UBA1, FASN, MAN2A2, RTEL1, SEZ6, LRRC7, ARHGAP33

Column: 41467_2025_61167_MOESM4_ESM.xlsx-low_Concentration_Nicotine-Cluster_1_EN_Layer_5_6
Genes (237): GSE1, DTX1, SYNGR1, IDUA, DSCAM, RANBP3, ATN1, SHANK1, STRN4, PDZD4, AHDC1, CTNNA2, B4GALNT1, ANKRD13B, ACTN4, CEP170B, DISP3, SMARCD3, SRRM2, TMEM108, PRPF8, FLNA, JPH4, NSG2, MGAT5B, ANKS1B, REC8, EXTL3, MINK1, SLC25A6, DAZAP1, TNRC18, SCUBE1, MAP7D1, BCR, NKAIN2, RBFOX1, BLTP2, CALCOCO1, B4GALNT4, B3GAT1, DBN1, FAM53B, POLE, ILF3, UNC5D, HIP1R, ABCA2, AUTS2, RAB11B, LENG8, ERGIC1, PARP6, AKT1, MCF2L, TRAPPC9, TTC28, CELSR3, CAMSAP3, GRIP1, SPTBN2, CCDC57, WDR86, NOL4L, PRRC2A, SSBP3, RTEL1, SIN3B, CASC3, CTNND2, MAPK8IP3, DCTN1, CNTFR, PTPRD, AACS, NBEA, SBK1, SCRIB, CCNL2, KCNQ2, SEPTIN5, ZNF783, NCAM1, HDAC6, TTYH3, EPHA3, TLE3, AKAP8L, RAI1, SYNGAP1, CIC, L1CAM, GPM6A, TUBB4A, PHACTR1, CRAMP1, CDC42BPB, MTCL2, NCOR2, KIF3C, SUPT5H, PLCG1, NISCH, PTOV1, VASH2, ADGRL3, PKD1, CHD3, SHANK2, NLGN2, SHC2, LRP1, CLUH, LINGO1, ADCY5, CELSR2, TMEM132A, AP2M1, ADAMTS7, SULT4A1, SUN2, MTA1, DLGAP1, FBRSL1, MAP1B, KDM4B, GPSM1, ARHGAP33, CEP250, GPC1, ARHGAP23, TENM4, PHRF1, KMT2D, CAMKK2, CCSER1, PLXNA3, ATPAF2, GRIN1, SBNO2, CACNB1, FRMD4A, KLHL25, TIAM2, RHOT2, PKNOX2, ZMIZ2, THOP1, RAB11FIP4, NRXN2, LRRC7, RAI2, MMP17, EXOC4, ZMIZ1, SGSM2, BSN, CSDE1, NFASC, APC2, RAB11FIP3, ABCA3, CDK5RAP3, RNF44, LAMA5, ANO8, MAN2A2, SPEG, CERS5, KDM6B, SYT1, TP53I11, AP3B2, PLXNB1, SATB2, CACNA2D1, ZNF512B, CTIF, ADGRB3, SOX5, SBF1, CACNA1H, APLP1, TMOD1, SRCIN1, PDE9A, KBTBD11, LPCAT1, ULK1, PTPRS, NUMA1, CBFA2T3, EEF2, ARVCF, NONO, BRSK2, VPS9D1, ARHGEF10L, PACS2, MAP2, COL6A1, DNM1, FASN, VAV2, TACC2, EEF1A2, MDGA1, KIF1A, MLLT3, DCHS1, PLXNB2, ARPP21, MAST1, MICAL1, MYT1, AFF3, BRF1, ZBTB4, NAV3, PTPRF, CELF3, DLG5, SLC44A5, CADM2, ZSWIM8, TCF4, PISD, RNF123, NRXN1, PDE4D, CTBP1, SRCAP, MED12, TCOF1, OBSCN, NCAN, BAHCC1

Column: 41467_2025_61167_MOESM4_ESM.xlsx-low_Concentration_Nicotine-Cluster_2_EN_Layer_5_6
Genes (22): LRP1, DCHS1, FLNA, GPM6A, KCNQ2, RALGDS, MCF2L, MAN2A2, KIRREL1, PTPRD, PRRC2B, CELSR3, DISP3, MDGA1, MICAL1, KIF21B, CIC, NFASC, DCTN1, SMARCD3, GPSM1, SHB

Column: 41467_2025_61167_MOESM4_ESM.xlsx-low_Concentration_Nicotine-Cluster_3_ENLayer_2_3
Genes (20): CELSR3, FASN, CIC, GPC1, PLEC, ZMIZ1, CEP170B, CKB, GNAZ, CACNA1H, LRP1, MT-ND5, FLNA, NEK6, OBSCN, KIF1A, CELF3, PKD1, PLXNA3, NRXN2

Column: 41467_2025_61167_MOESM4_ESM.xlsx-low_Concentration_Nicotine-Cluster_4_MGE_IN
Genes (16): PACS2, CIC, DCTN1, MT-ND5, OBSCN, PLXNB1, CD46, KCNQ2, KIF1A, B4GALNT4, DCHS1, TUBB4A, PLXNA3, FLNA, MINK1, LRP1

Column: 41467_2025_61167_MOESM4_ESM.xlsx-low_Concentration_Nicotine-Cluster_6_EN_layer_5_6
Genes (36): WDR6, GPC1, ADGRL3, PLXNA3, SEPTIN5, CACNA1H, MAN2A2, SBF1, NBEA, NRXN2, APC2, TP53I11, LRP1, GPSM1, CELSR3, PKD1, PLXNB2, IDUA, DCHS1, DISP3, DBN1, CEP170B, SLC25A6, NCAN, SCUBE1, FASN, SUPT5H, DCTN1, HIP1R, SNRNP70, RUNX1T1, EPHA5, PDE4D, CAMKV, DNM1, FLNA

Column: 41467_2025_61167_MOESM4_ESM.xlsx-low_Concentration_Nicotine-Cluster_7_RG
Genes (19): SMARCD3, KMT2D, ZC3H7B, MICAL1, GPSM1, PLXNA3, PLXNB2, FLNA, CKB, CEP170B, DCHS1, ANO8, APC2, U2AF2, PLEC, CDC37, DBN1, NUMA1, FASN
